Paper: PMC9880489
Gene lists read by software from the paper's tables and supplementary files (Rummagene). Names were converted to human gene symbols, whatever the organism studied; row order is not kept.

Column: Table_1.xlsx-Table_S2-Unnamed_11
Caption: significantly more in high-TMB CRCs (735 DMRs) than in low-TMB CRCs (265 DMRs) ( **Supplementary Table S1**)  Click here for additional data file
Genes (1117): ABCC9 ACOT7 ACP5 ACTA1 ADAM23 ADAM33 ADAMTS1 ADAMTS18 ADAMTS2 ADAMTS3 ADAMTS5 ADAMTS8 ADAMTSL1 ADARB2 ADCY2 ADCY4 ADCY5 ADD2 ADGRA1 ADGRA2 ADGRB1 ADGRB3 ADGRL2 ADHFE1 ADRA1A ADRA1B ADRB3 AEBP1 AFF2 AGAP2 AGBL4 AGRN AGTR1 AHRR AK5 AKAP12 AKR1B1 ALK ALX3 ALX4 AMOTL1 AMPH ANGPT2 ANK1 ANKFY1 ANKLE1 ANKRD11 ANKRD13B ANKRD33B ANKRD34B ANKRD45 ANO5 ANTXR1 ANXA2 AP3B2 APBB1 APC2 APCS AR ARHGAP20 ARHGEF4 ARHGEF7 ARL10 ARMC2 ARMH1 ARMH4 ARNT2 ARRDC2 ARX ASB1 ASB18 ASIC2 ASPNAT ATP11A ATP1B2 ATP2B4 ATP6V1G3 ATP8B2 ATXN1 AUTS2 AVP AVPR1A B3GAT2 B4GALNT1 BAALC BACH2 BARHL1 BARHL2 BASP1 BCAT1 BDNF BEND5 BEX4 BHLHE22 BIN1 BMAL1 BMP2 BMP3 BMP4 BOC BOLL BRINP2 BRINP3 BTBD16 BTG2 BTG4 C10orf90 C12orf56 C1QL3 C22orf42 C9orf50 CAB39 CACNA1A CACNA1B CACNA1G CACNA2D3 CADM2 CALCA CALCB CALCR CALY CAMK2B CAND2 CAPN11 CAPS CARD6 CASR CBLN2 CC2D2A CCDC169 CCDC178 CCDC181 CCDC61 CCDC85A CCL7 CD1D CD34 CD38 CD8A CDH12 CDH13 CDH2 CDH22 CDH4 CDK14 CELF4 CFAP90 CFTR CHFR CHL1 CHN2 CHRDL1 CHRNA3 CHST10 CHST11 CHST2 CHST9 CLDN10 CLGN CLIP4 CLSTN2 CMTM1 CMTM2 CMTM3 CNKSR2 CNTFR CNTN1 CNTN3 CNTN4 CNTN5 CNTN6 CNTNAP2 COG7 COL14A1 COL15A1 COL16A1 COL18A1 COL23A1 COL24A1 COL25A1 COL26A1 COL2A1 COL4A1 COL4A2 COL4A3 COL6A2 COL8A1 COL9A1 COL9A2 COMP CPAMD8 CPEB1 CPLX1 CPLX2 CPNE5 CPQ CPT1C CPXM1 CR1 CRACDL CRCT1 CREB3L2 CRHR1 CRTAC1 CSMD1 CSMD2 CTNNA2 CTNND2 CUX1 CXCL12 CYGB CYP11A1 CYP1B1 CYP26B1 CYP26C1 CYP2U1 CYP7B1 CYRIA CYTH2 CYYR1 DAAM2 DAB1 DAB2 DAB2IP DBX2 DCC DCLK1 DCP2 DDIT4L DEFB134 DEFB135 DGKG DGKK DIRAS1 DKK3 DLC1 DLG2 DLG3 DLGAP3 DLL3 DLX3 DMRT1 DMRTA1 DMRTA2 DNAAF5 DNAAF9 DNAH11 DNAH9 DNAJC6 DNER DOCK10 DOCK2 DOK5 DOK6 DPP10 DPY19L2 DPYSL5 DRD4 DTX3 DUSP26 DUSP9 DYDC2 DZIP1 EBF1 EBF2 ECE2 ECRG4 EDIL3 EFCC1 EFS EGFLAM EGR2 EHD3 ELMO1 ELMOD1 ELOVL2 ELOVL4 EMC3 EML1 EMX1 EMX2 ENOX1 EPB41L3 EPB41L4A EPHA4 EPHA6 EPHA7 EPHB6 EPO EPS8L1 ERBB4 ESRRB ESRRG ESX1 ETS1 EVC EVC2 EYA2 EYA4 FADS2 FADS6 FAIM2 FAM110B FAM13C FAM162B FAM163A FAM181B FAM184A FAM184B FAM20A FAT1 FAT2 FBLIM1 FBLL1 FBLN1 FBLN2 FBLN5 FBN1 FBN2 FBXL7 FCRLB FEV FGF12 FGF13 FGF14 FGF19 FGF3 FGF4 FGF5 FGF8 FHIP2A FIGN FILIP1 FLI1 FLT3 FLT4 FMN2 FMNL1 FNBP1 FNDC1 FOSB FOXB1 FOXB2 FOXE1 FOXF2 FOXG1 FOXI2 FOXI3 FOXL2NB FOXP1 FREM2 FRMD4A FRRS1L FTHL17 FZD7 GABBR1 GABBR2 GAD1 GAD2 GALNT13 GALNT14 GALNT9 GALNTL6 GALR1 GALR3 GAMT GAS1 GAS2 GATA2 GATA3 GATA5 GC GCM2 GCSAML GDF1 GDF10 GDF6 GDF7 GDNF GFI1 GFRA1 GFRA2 GIPC3 GJB6 GLB1L3 GLDC GLRB GLUD2 GNAO1 GPC5 GPC6 GPM6A GPR27 GPR50 GPR85 GPR88 GPRASP1 GPRASP3 GPRC5B GPX7 GRAP2 GREB1L GRIA3 GRIA4 GRID1 GRID2 GRID2IP GRIK2 GRIN2A GRIN2D GRIN3A GRK5 GRM3 GRM5 GSC GSDME GSE1 GSG1L GSX1 GSX2 GUCY1A1 GUCY1A2 GUCY1B1 GYPC H4C16 HAND1 HAND2 HAVCR2 HBM HCK HCN1 HCN4 HDGFL3 HECW1 HELT HFM1 HIF3A HIVEP2 HLA-DQB2 HLF HLX HMGA2 HMGCLL1 HMX2 HMX3 HOPX HOXA2 HOXA3 HOXA5 HOXB13 HOXC9 HOXD13 HPCAL4 HPSE2 HRH1 HRH2 HRK HS3ST2 HS3ST6 HS6ST3 HSD11B1 HSPA12B HSPA1A HTR2A HTR7 IGF2BP1 IGSF9B IKZF1 IL12RB2 ILDR2 INA INHBB INPP5A INS-IGF2 INSC INSM2 INSYN1 INSYN2A IRF4 IRS4 IRX4 IRX5 ITGA4 ITGA5 ITGA8 ITGAM ITGBL1 ITPKB JAKMIP1 JAM2 JAM3 JHY JPH3 JPH4 JSRP1 KALRN KCNA1 KCNA6 KCNA7 KCND2 KCNF1 KCNH1 KCNIP4 KCNJ3 KCNK12 KCNK2 KCNK4 KCNK9 KCNQ2 KCNQ5 KCNS2 KCTD12 KCTD8 KHDRBS2 KIF5C KIRREL3 KLHDC7B KLHL14 KLHL34 KRABD3 KY LAMA1 LAMA4 LAMC3 LAMP5 LBH LBX2 LEPR LHX1 LHX5 LHX6 LHX9 LIFR LIMS2 LMO1 LMO2 LMO3 LMX1A LMX1B LOC728392 LONRF2 LRGUK LRP1B LRRC4 LRRC4B LRRC71 LRRFIP1 LRRIQ4 LRRN1 LTB LTBP1 LTBP2 LY6H LY9 LYN MACF1 MACROD1 MAD2L2 MAEA MAFB MAGED1 MAGEH1 MAGI2 MAL MAN1C1 MAP1B MAP2K2 MAP3K5 MAP6 MASP1 MATK MCF2 MDFI MDFIC MED12L MEDAG MEF2C MEGF10 MEIS2 METTL24 MGAT5B MICU3 MINAR1 MKX MME MMEL1 MMP13 MMP23B MN1 MOCOS MOS MOSPD3 MOXD1 MPPED2 MROH6 MSC MSMB MSRB1 MSX1 MTMR7 MUC12 MYBPC3 MYH10 MYH15 MYLK MYT1L NALF1 NAP1L2 NAT16 NAV2 NCAM1 NCKAP5 NDRG4 NDST3 NEFH NELL1 NELL2 NEUROD2 NFIL3 NGB NGF NGFR NHSL2 NID1 NKAIN2 NKX1-2 NKX2-1 NKX2-2 NKX2-3 NKX2-5 NKX3-2 NKX6-2 NLGN1 NLGN4X NOS1 NOVA1 NPAS1 NPBWR1 NPFFR1 NPR3 NPTX1 NR0B1 NR2E1 NR3C1 NR5A2 NRCAM NRG1 NRG2 NRG3 NRK NRN1 NSG1 NT5C1A NTF3 NTN1 NTNG1 NTNG2 NWD2 NXPH2 NXPH3 OBSL1 OC90 OCA2 ODAD2 OLIG1 ONECUT1 OPCML OPLAH OPRL1 OR10G9 OR10S1 OR2W1 OR51B2 OR8D2 OR9A4 OSR2 OTX1 OTX2 OXR1 OXT OXTR P2RX2 PACSIN1 PAK3 PAK5 PALM PALM2AKAP2 PAPPA PAQR9 PAX3 PAX6 PAX7 PAX9 PCDH10 PCDH19 PCDH8 PCDHGA4 PCLO PCP4L1 PDE1B PDE1C PDE8B PDGFD PDGFRA PDLIM4 PDPN PDX1 PDZD2 PHACTR3 PHF21B PHYHIPL PIANP PIGB PIK3CD PIK3R5 PITX1 PITX2 PKHD1 PKIA PKNOX2 PKP3 PLCB1 PLD5 PLPPR4 PLXDC1 PLXNA2 PLXNA4 PLXNC1 PNMA2 PNMA8A PNMA8B PODN POMC POPDC1 POU3F2 POU3F3 POU4F1 PPM1E PPP1R14A PPP1R16B PPP1R17 PPP1R3C PPP2R2B PPP2R2C PPP2R5C PRAC1 PRDM14 PRDM6 PRDM8 PREX1 PREX2 PRICKLE1 PRIMA1 PRKAR1B PRKCB PRKG1 PRKN PRR16 PRR5 PTF1A PTH1R PTHLH PTPN5 PTPRM PTPRN2 PTPRO PTPRR PTPRT PXDN PXN QTGAL RAB11FIP4 RADIL RALYL RASA3 RASGRF1 RASGRP2 RASL10A RASSF2 RAX RBFOX1 RBFOX3 RBMS1 RBMS3 RBMXL2 RCSD1 RELN REM1 RERG RET RFTN1 RFTN2 RFX8 RGMA RGS17 RGS20 RGS7 RGS7BP RIMS1 RIMS2 RIMS4 RIPPLY3 RNASE3 RND2 RNF144A RNF150 RNF152 RNF175 RNF180 RNF220 ROBO3 RORA RORB RPRM RPS6KA2 RSPO2 RSPO3 RSPO4 RTL8B RUBCN RUNX3 RXFP3 RXRG RYR1 RYR2 RYR3 S100P S100Z S1PR1 S1PR4 SALL1 SALL2 SARM1 SAT1 SCARF2 SCGB3A1 SCNN1B SCT SCTR SCUBE2 SCUBE3 SDC2 SDK1 SDR42E1 SEZ6L SFMBT2 SFRP2 SFRP5 SFT2D3 SGCE SH3GL3 SH3RF2 SHC3 SHISA9 SHISAL2A SIM1 SIM2 SIRPA SIRPG SIX1 SIX2 SIX3 SKOR1 SLC12A5 SLC13A5 SLC16A12 SLC18A2 SLC18A3 SLC22A17 SLC23A2 SLC26A4 SLC2A9 SLC30A10 SLC35F1 SLC35F3 SLC38A4 SLC46A2 SLC6A1 SLC6A15 SLC6A2 SLC6A3 SLC8A3 SLCO1A2 SLCO3A1 SLCO4C1 SLIT1 SLIT2 SLIT3 SLITRK2 SLITRK4 SLITRK5 SMAD3 SMO SNAP91 SNCA SND1 SNTG1 SNTG2 SNX32 SOST SOX21 SOX3 SOX5 SOX7 SPAG11B SPANXN5 SPART SPATA32 SPEG SPOCK1 SPOCK3 SPRED3 SPSB4 SPTBN4 SPX SRSF12 ST6GALNAC5 ST8SIA1 ST8SIA2 ST8SIA5 STAC2 STARD8 STK33 STOX2 STX1B SUB1 SUGCT SULF1 SUN5 SVEP1 SVIL SYN3 SYNDIG1 SYNE1 SYT1 SYT10 SYT2 SYT3 SYT6 SYT9 TAFA1 TAFA4 TAFA5 TAMALIN TBCD TBR1 TBX1 TBX15 TBX18 TBX2 TBX21 TBX5 TBXT TCAF1 TCEAL2 TCF4 TCN1 TDRD10 TDRP TENM2 TENM4 TET1 TFAP2A TFEC TGIF2LX THBD THBS4 THSD7B THY1 TIAM1 TIAM2 TIMP2 TJP2 TLL1 TLX1 TLX2 TLX3 TM4SF19 TM6SF1 TMEFF2 TMEM121 TMEM130 TMEM132C TMEM132D TMEM132E TMEM145 TMEM163 TMEM178A TMEM179 TMEM240 TMEM25 TMEM255A TMEM26 TMEM59L TMEM74 TNC TNFSF11 TNR TNS4 TNXB TOX2 TPST1 TRAPPC9 TRH TRIM17 TRIM31 TRIM61 TRIM67 TRIM71 TRIM72 TRIM9 TRPC4 TRPC4AP TRPM4 TRPM8 TRPS1 TSBP1 TSC2 TSHZ3 TSPAN18 TSPAN9 TSPYL5 TTBK1 TUB TWIST1 TXNRD2 TYR UBE2E2 UBE2QL1 UCHL1 UCP1 ULBP1 UNC5A UNC5C UNC5D UNCX USP44 UTF1 VASH1 VASH2 VAT1L VAX1 VCAN VEGFC VENTX VEPH1 VGLL2 VGLL3 VIM VIPR2 VSX1 VSX2 VWC2 WASF3 WDR17 WDR59 WDR86 WIPF1 WNT2 WNT3 WNT3A WNT5A WNT6 WNT7A WNT7B WNT9B WRN WSCD1 WT1 WTIP XKR5 XKR6 YPEL4 ZBTB8B ZCCHC14 ZDHHC15 ZEB1 ZEB2 ZFHX4 ZFP28 ZFPM2 ZIC3 ZIC5 ZMAT4 ZNF132 ZNF134 ZNF135 ZNF148 ZNF229 ZNF256 ZNF331 ZNF334 ZNF385B ZNF415 ZNF43 ZNF471 ZNF521 ZNF528 ZNF549 ZNF568 ZNF569 ZNF582 ZNF606 ZNF610 ZNF625 ZNF660 ZNF665 ZNF790 ZNF793 ZNF804B ZNF813 ZNF829 ZNF85 ZNF880 ZSCAN18 ZSCAN30 ZSWIM2
